Paper: PMC7271238
Source: Rummagene, which extracts columns of genes from supplementary tables. Genes are given as human symbols even where the study used another organism, and not in the table's order.

Column: 41598_2020_Article_65685.nxml--ALS-associated_proteins
Caption: growth/size by modulating protein synthesis and sensing external signals such as nutrient and growth factors**1**  Protein-protein interaction between mTOR pathway and ALSSOD1VCPSQSTM1HNRNPA1UBQLN2
Genes (11): ANG, FUS, CHMP2B, ATXN2, DCTN1, HNRNPA1, ALS2, ERBB4, FIG4, CHCHD10, MATR3

Column: 41598_2020_Article_65685.nxml--Proteins_in_the_mTOR_pathway
Caption: growth/size by modulating protein synthesis and sensing external signals such as nutrient and growth factors**1**  Protein-protein interaction between mTOR pathway and ALSSOD1VCPSQSTM1HNRNPA1UBQLN2
Genes (15): TARDBP, OPTN, NEFH, PRPH, TUBA4A, VAPB, UBQLN2, SOD1, SETX, TBK1, SPG11, PFN1, VCP, SIGMAR1, SQSTM1

Column: 41598_2020_Article_65685.nxml--ALS_x_mTOR_pathway_protein_interactions
Caption: growth/size by modulating protein synthesis and sensing external signals such as nutrient and growth factors**1**  Protein-protein interaction between mTOR pathway and ALSSOD1VCPSQSTM1HNRNPA1UBQLN2
Genes (9): AKT1, PTEN, RHEB, EIF4EBP1, PDK1, FOXO1, RPS6, RPS6KB1, IRS1

Column: 41598_2020_Article_65685.nxml--Unnamed_4
Caption: growth/size by modulating protein synthesis and sensing external signals such as nutrient and growth factors**1**  Protein-protein interaction between mTOR pathway and ALSSOD1VCPSQSTM1HNRNPA1UBQLN2
Genes (5): UBQLN2, SOD1, SQSTM1, VCP, HNRNPA1
